Paper: PMC7528302
Gene lists read by software from the paper's tables and supplementary files (Rummagene). Names were converted to human gene symbols, whatever the organism studied; row order is not kept.

Column: Table_12.XLSX-Sheet1-Unnamed_4
Caption: 10 miRNAs, such as MSTRG.222885-miR-152-SPON1, MSTRG.223165-miR-21-SOX6, and MSTRG.308950-miR-103-IGF2R, all of which warrant further investigation (**Supplementary Table S12**)  Fourteen pairs of ceRNAs consistent with the ceRNA regulation mechanism  Click here for additional data file
Genes (14): TMTC2, SOX6, MATN2, TLN2, UBE2H, SPON1, IGF2R, CARMIL1, XIRP2, SERPINB5, P3H2, ANO3, IGDCC4, CLEC16A

Column: Table_6.XLSX-Sheet1-Unnamed_15
Caption: Identification of differentially expressed mRNA during three developmental stages of AFWS. (A–C) Volcano plots showing the differentially expressed mRNAs in pairwise comparison groups (upregulated or downregulated). (D) Venn diagram showing the number of overlapping differentially expressed mRNAs in compared groups. (E) Heatmap of differentially expressed mRNAs; yellow and blue indicate high and expression levels, respectively  Click here for additional data file
Genes (830): NES, SCG5, RASEF, TJP2, ATP8B1, SLC35D3, SERPINB12, FAR2, SLCO5A1, AWAT1, HSPA6, GDF10, MYOZ2, SLC5A1, CSTB, PROCR, EPHX3, KLF9, GALNT16, ADAM12, PLCXD2, DNAJC6, KRT40, MIMS2, COL4A3, INSIG1, BCAS1, KRT71, ELOVL7, IGF2BP2, TACSTD2, SPRR4, CCDC141, EPB41L3, APOD, TPST1, BNIPL, DSC3, CSTA, MMRN1, MAP7, EDN1, MYOT, CCN2, SACS, TBC1D24, KRT35, HADHB, PDE1C, MUC4, NXPH2, DGAT2L6, LPL, AQP9, RSPO3, P3H2, PRR9, RET, ACER3, GPRC5D, SLC15A1, MYH10, BNIP3L, MAGED1, USP6NL, LPAR6, ILDR1, RUNX1T1, TMEM229A, KRTAP1-1, PPM1D, SPON1, DSEL, GRHL1, ADGRV1, TRIM29, MYL11, TUFT1, SEC14L1, CYFIP2, TTPA, ATP13A4, PLBD1, ANKRD35, PIK3R3, NEBL, XKRX, NRK, CAST, COL25A1, FAT3, ATP2B2, IFI16, LOXL4, LAP3, GPR83, BMP2, YOD1, SGK3, NRAP, S100A3, FSTL5, CYRIA, ACSBG1, SEMA3D, PTGFR, MYH7, KRT32, TNC, MYBPC1, HSPB8, MELTF, BASP1, PIEZO2, KRT72, TSC22D3, CLMN, DPYD, KLK7, CDK14, ZEB1, FGA, ACTBL2, ATP8B4, TCP11L2, ITGBL1, NRCAM, COL21A1, ANKRD22, SHISA6, WDR26, PPM1H, SFRP4, VSIG10L, A2ML1, MX1, TBC1D22A, CCDC80, TMEM182, POLB, UBXN2A, IFI6, CLDN8, SPP1, CXADR, ACSL5, KIF21A, KIF15, COL8A1, PLCD1, KPRP, CDC42BPG, PON3, AQP3, ATL2, KNDC1, SYNPO2L, AKAP12, ME1, TBX15, MATN2, CHD7, ELL2, TGM6, GAN, CKAP4, TNFAIP8, ACSM1, ARHGEF25, POPDC3, MYO16, ACP3, ERICH4, MYZAP, PERP, TUBA4A, LRRC39, CDSN, COCH, YEATS4, PDE3B, SFT2D2, DUSP14, CCER2, CDH6, AHR, ADAMTS19, CAPN6, GABBR2, ELOVL3, XIRP2, SLC36A2, DSTN, RNF128, IFRD1, KRT25, DSC1, KLK6, ATP6V0E1, ECHDC1, KRT28, SLC24A4, NFKBIZ, MBOAT2, TMOD3, MAST2, LRRC15, TBC1D2B, PALMD, TARS3, EFCAB14, SLC27A6, ID4, MEPE, PMAIP1, RGS22, PPP1R2, TEX11, EGFL6, ENDOU, IL20RB, PROS1, PLS1, VIT, COL16A1, CTSH, ARL14EPL, AASS, FABP7, SFRP1, PRTFDC1, DSG4, CPEB2, RBFOX2, TMPRSS11D, MAL2, CA3, CTSL, SLC35G1, ATG9B, FHL1, TMTC2, LYSMD2, PTPN6, TXNRD1, TRIM55, C1QTNF7, NRG2, MYOM1, NCMAP, PLEKHH2, MMP14, PPP2R1B, ADTRP, GLIPR2, TMOD4, SOX6, RASSF6, IVL, AMPD1, ARHGAP36, CTH, TNIK, ZDBF2, RPTN, AREG, KCTD4, EGLN3, ABCA6, ATP1B3, AK4, LRATD2, FKBP5, CPXM2, GABRB2, FOXA1, MCTP2, PANX3, ACOT13, TNNT3, MTCL1, LGALS3, SLN, GRAMD1C, GALNT13, CHAC1, CA4, ST6GALNAC3, SELENOI, SH3YL1, PRDM1, KRT82, HSPA14, SNED1, TGFB2, STK17B, UBE2H, MYO1D, KRT77, NOVA1, PDZK1, TRERF1, TNNI2, DDAH1, PTN, QPCT, CLEC16A, TCAP, IDE, SLC40A1, PLK3, MUC15, CNDP2, PHEX, TNFSF10, SDR16C5, IL18, PRRG3, UBE2E3, MYOZ1, PDE6A, BAIAP2L1, PTPRD, IGF2R, PEG3, NREP, PDZK1IP1, STARD9, ARHGEF9, HOXC13, SELE, MAP3K5, AKTIP, ELOVL1, CACNA1G, NEB, RIMKLB, HSPB3, XDH, PBX1, HSBP1L1, MYH11, SPTSSB, MPDZ, RNF125, KDM7A, INSIG2, SRGAP1, PRKG2, CHMP4C, TGM3, CACNA2D3, SORBS1, LGR5, PDZD2, FBN2, MACC1, EGR3, BLMH, GCNT7, PIK3CB, MSMO1, ELAPOR1, EMP1, TWIST1, VASH2, LNX1, TMEM26, PHLDA1, STX19, ABCA12, ATP6V1D, ITGA11, MOGAT1, CYLC1, PSAT1, DSC2, JMY, DAPL1, DCLK1, FAM107B, HRC, MYL10, OTOP2, OCLN, PPL, PLA2G2F, GJB6, LRRC17, MAPK6, CBLB, CTHRC1, FAM25A, POF1B, TRPM6, MYO5B, GMCL1, PLLP, ABCA10, DCX, MEGF9, KRT39, GSR, CYB5A, PLS3, HCN1, IL20RA, NRXN1, LHFPL2, PRKD1, ADIPOQ, PTPRM, MYLK, GSTA1, F3, SULF1, MYL2, PLEK2, OTUB2, ASAH2, MSRB3, VGLL2, TMOD2, CLMP, NRBF2, FKBP9, WNT2, AMMECR1, PRRX1, RGS17, ATP10B, ATP6V1B1, MAPRE2, CDCA2, ARAP2, SLC6A14, ARHGEF37, CHSY3, TCHHL1, PDE7B, ADGRF4, AKR1D1, ZNF536, S100A2, MICAL2, PPP1R3A, PATJ, PDK4, OPCML, GLDN, PLAGL1, TEC, TMEM40, KLHL13, ERBB3, FOXN1, CASQ2, SGCE, HMGCR, DACH1, AMPD3, TM4SF1, RNF150, VAV3, NFKBIA, MKRN1, FABP5, EHF, PLIN2, C1QTNF3, KIF5C, SVIL, DYNLT3, UNC13C, GOLM1, KRT5, VDR, CTSB, SFRP2, ROBO2, TMPRSS11F, TRPV3, GALNT5, PNPLA5, TNNC2, CES4A, SLC39A10, CRAT, KERA, BUB1B, FGL2, GXYLT2, RIMS1, GALNT3, SLC19A2, ARHGAP28, TEX2, RBMS3, GRPR, SEMA6D, ATOSA, PDE5A, RABGEF1, TXLNB, TBC1D23, RNF180, RAB3IP, HFM1, CAB39, MEDAG, COL13A1, TRPV6, PSORS1C2, PCDH15, SERPINB8, TMEM74, MALL, DNASE1L2, MAP7D2, IL18R1, SEC11C, DPT, RASGRP1, KLK10, FN1, DSG1, USP38, PLOD2, SAMD4A, EPGN, CARMIL1, SLC44A3, HSD17B6, KLF12, KRT2, MPZL3, ZEB2, AMBN, FBXO32, ANK1, ABHD12B, ENPEP, ATP6V1C2, TMEM229B, VCAN, SHTN1, ACTC1, TMEM178A, PLEKHS1, ACTA1, NFIL3, KLK11, ACTN2, MAGI2, UPK1B, REPS2, IL1R2, PLPPR5, DBN1, VSIG8, ZNF750, PI16, TPMT, CDS1, PPP1R9A, LYST, LMX1A, ADAMTSL1, ZBTB37, GPC3, ZNF318, GLRX, ITGA9, SERPINB5, NT5C3A, ADCY7, GGCT, PODN, SH3BGR, LIPM, LMOD3, LYG2, SDR9C7, PRRG4, KRT27, HEPHL1, ATP6V0A4, HYCC2, ESRP1, NIPAL1, SRGAP3, CPEB4, PLB1, BHLHE22, LRP1B, LY6G6D, ASXL3, FOXE1, MSX1, GJA1, CDON, ABHD5, ABCC9, FMN1, RNF149, CASP14, KRT79, BPIFC, THSD4, GSDMA, CSRP3, PITX2, RIOK3, TMEM244, TEX15, SCG3, KIAA0040, FAM184A, NCAM1, ACSM3, NCAM2, SLC30A1, FAM234A, DMRT2, SLC5A8, CAPN12, ITK, RECK, LRP2, CDKN2AIP, KRT10, FBP1, SPTA1, PAQR7, PRDM16, TRIM10, GPR160, TLN2, SBSN, AFDN, CHD3, SLC25A5, TGM7, DIO2, TFCP2L1, GPX7, KLHL41, UCHL3, AOX1, GLYATL2, SEMA3A, ATP1B4, FMO2, KMO, NAALAD2, GALNT7, ENDOD1, MITF, LAMA4, KRT74, IL38, TFRC, TNNC1, THBS2, FNDC1, ALDH1A1, CCDC146, BPGM, LIPH, HOXB5, RGS4, PLEKHA7, MARCKS, ZNF462, GABRP, MYO6, RGS2, MFAP3L, IL36R, CTSC, ALOX15B, EPPK1, MINAR2, SMARCA2, TLCD2, SLC20A2, CAP2, BRAF, AFF3, JAZF1, TGFA, PNPLA1, SERPINB7, RHCG, KRT34, ANO3, TGM5, TCN1, POLR3G, LGI4, CA6, MSTN, PCDH18, ELF5, RAB27A, CNTN3, ANKS4B, AMOT, NPHS2, SQLE, KRT4, ETS2, CGNL1, KRT36, CST6, MYOM2, ITGB8, ANK2, CP, SPTLC3, ABCC11, RORA, CALHM4, EFHD1, MYB, MSX2, LAMA1, HSPA2, COL19A1, MYL1, SACK1B, GPR155, SMPX, ATP1B1, KRTAP6-1, CLCA2, TNS4, KLHL31, LYPD5, KRT23, GPR87, MREG, PDCD4, HOPX, PROM2, AHNAK2, TBC1D1, TMEM41B, ABI3BP, IGDCC4, FMOD, NELL2, PLA2R1, LRRC19, FSD2, NEFH, MFSD6, ATP12A, ADGRG1, LVRN, ZRANB1, PAPPA2, TXNL4A, CPM, DISP1, TTN, ELOVL4, LY6G6C, PRSS35, NAV3, EMILIN2, FCHO1, GRM7, EZR, NIPAL3, PTGFRN, CRISPLD2, SACK1C, SERPINB13, SOX9, BEND5, SH3PXD2B, MEF2C, ERI1, EPCAM, LRAT, ZFHX4, RIGI, CDH1, AARD, PAWR, ORMDL1, ZNF804B, DGKG, ASPN, TSPAN33, TIPE3, NTNG1, KRT84, ZIM2, SLC39A8, IFIH1, SOAT1, IL36RN, COL6A6, SNRNP25, MAP3K7CL, CDC14A, TENM3, DENND2A, COL24A1, MXD1, TRIM54, EBF2, NFE2L3, NABP1, SFN, MYH14, MX2, GP1BA, DNAJC5B, ANKEF1, PKIA, ADAMTS17, SBSPON, ZNF385D, PCDH9, BCL6, HMGA2, ZC2HC1B
